Paper: PMC7173933 (part 1 of 4)
Gene lists read by software from the paper's tables and supplementary files (Rummagene). Names were converted to human gene symbols, whatever the organism studied; row order is not kept.

Column: ppat.1008408.s005.xlsx-Core_genes-Ensembl_ID
Caption: the individual cell types and 3,568 DE genes in the bulk-like sample (Table 1, **S1 Table**)  Differential expression analysis upon Candida stimulation in single-cell as compared to bulk RNA-seq data.Differentially expressed (DE) genes in the single-cell RNA-seq (scRNA-seq) data of 24h Candida-stimulated cells as compared to RPMI control cells per cell type separately and for all cells together (bulk-like). The first tab provides an overview of the 41 core genes that are DE in all cell types, including the Bonferroni-corrected p-value in each of the cell types (p_val_adj). The p-value (p_val), average log fold change upon stimulation (avg_logFC), the fraction stimulated (fraction.stim.exp) and unstimulated cells showing expression (fraction.unstim.exp), the Bonferroni-corrected p-value (p_val_adj) and the HGNC name (hgnc_names) are provided. The direction of the effect of the DE genes identified in scRNA-seq data are compared to the direction in bulk RNA-seq data (concordant), unless not significant (n.s.) or not detected (NA). Additionally, the p-value (bulk.p.val) and t-statistic (bulk.p.stat) within the bulk RNA-seq dataset are provided.(XLSX)  Click here for additional data file
Genes (40): BST2, CD38, CXCL10, DYNLT1, EIF2AK2, EPSTI1, HAPLN3, HLA-A, HLA-B, HLA-C, IFI35, IFI44, IFI44L, IFI6, IFIH1, IFIT2, IFIT3, IFITM1, IRF7, ISG15, ISG20, LAP3, LY6E, MIF, MX1, NT5C3A, OAS1, OAS2, OAS3, PARP14, PLSCR1, PSMA4, PSMB9, PSME2, RPL6, SAMD9L, STAT1, TNFSF10, USP18, VAMP5

Column: ppat.1008408.s005.xlsx-B_cells-Ensembl_ID
Genes (382): ACTB, ACTG1, ADAM28, ADAR, ADRM1, AHSA1, ALDOA, APOBEC3C, APOBEC3G, APOL3, APOL6, ARHGAP30, ARID5A, ARID5B, ARPC2, ARPC5, ARPC5L, ATOX1, ATP5F1C, ATP5MC2, B2M, BAK1, BAZ1A, BBX, BCL2L14, BOLA3, BPGM, BST2, BUD23, C11orf58, CACNA1A, CALM2, CAPZA1, CARD16, CASP1, CASP4, CAST, CD164, CD37, CD38, CD48, CD52, CD53, CD79B, CDK2AP2, CFL1, CFLAR, CHI3L2, CHMP5, CHST12, CKS1B, CLEC2B, CLEC2D, CLIC1, CMPK2, CNDP2, CNP, COA6, COPE, CORO1A, COX17, COX4I1, COX5A, CXCL10, CXCL11, CXCL9, DAD1, DBNL, DCK, DDX60, DDX60L, DEK, DHX58, DLAT, DNAJA1, DNAJC15, DNPEP, DRAP1, DTX3L, DYNLT1, EAF2, EEF2, EHD4, EIF1AY, EIF2AK2, EIF2S2, EIF3L, EIF4B, EIF6, ELF1, ELMO1, ENO1, EPSTI1, ERG28, ERH, ETV7, EVL, EXOSC9, FAS, FBXO6, FCHSD2, FGD2, FUBP1, GAPDH, GBP1, GBP2, GBP4, GBP7, GLRX, GNG5, GNG5B, GPBP1, GPX4, GSTK1, GSTO1, GZMB, H3-3A, H3-3B, HAPLN3, HCLS1, HELZ2, HERC5, HERC6, HINT2, HLA-A, HLA-B, HLA-C, HLA-E, HNRNPA3, HNRNPDL, HNRNPF, HSH2D, HSP90AB1, HSPA8, HSPE1, IFI16, IFI27, IFI35, IFI44, IFI44L, IFI6, IFIH1, IFIT1, IFIT2, IFIT3, IFIT5, IFITM1, IFITM2, IFITM3, IFNG, IGFBP4, IL15RA, INPP1, IRF1, IRF2, IRF7, IRF8, ISG15, ISG20, JTB, KARS1, KAT2A, KIAA0040, KPNB1, LAP3, LAT2, LDHA, LGALS9, LMO4, LPIN2, LY6E, MIER1, MIF, MNDA, MOB1A, MRPL10, MRPL14, MRPL32, MRPL44, MT2A, MTHFD2, MVP, MX1, MX2, MYCBP2, MYD88, MYL12A, NAGK, NAPA, NBN, NDUFA9, NDUFB2, NDUFB4, NEXN, NMI, NT5C3A, NUB1, NUCB1, OAS1, OAS2, OAS3, OASL, OFD1, PARP14, PARP9, PDIA6, PFDN5, PFKP, PGAM1, PGAP1, PGK1, PHF11, PHPT1, PKM, PLAAT4, PLAC8, PLSCR1, PMAIP1, PML, PNPT1, POMP, PPM1K, PPP2R2A, PRR13, PSMA2, PSMA3, PSMA4, PSMA5, PSMA7, PSMB10, PSMB2, PSMB8, PSMB9, PSMD13, PSME1, PSME2, PSMF1, PTGES3, PTPRCAP, RAB29, RAB31, RAB8A, RABGAP1L, RAC2, RACK1, RBCK1, RBM3, RBM7, RBX1, RIGI, RNF19A, RNF213, RPL10, RPL11, RPL13A, RPL14, RPL15, RPL17, RPL18, RPL21, RPL22, RPL23, RPL27, RPL28, RPL3, RPL30, RPL32, RPL34, RPL35A, RPL4, RPL5, RPL6, RPL7, RPL9, RPS10, RPS13, RPS14, RPS15A, RPS16, RPS18, RPS20, RPS21, RPS23, RPS27, RPS27A, RPS28, RPS3, RPS3A, RPS4X, RPS4Y1, RPS5, RPS6, RPS7, RPS8, RSAD2, RTCB, RTP4, RUNX3, S100A11, SAMD4A, SAMD9, SAMD9L, SAMHD1, SARAF, SAT1, SEC61G, SELL, SEMA4D, SERPINB1, SFT2D2, SHFL, SLC38A5, SLFN12, SLFN5, SLIRP, SNRPG, SNU13, SNX2, SOBP, SP100, SP110, SP140, SQOR, SRGN, SRI, SRSF7, ST13, STAG2, STAP1, STAT1, STAT2, SUB1, SZRD1, TANK, TAP1, TCF4, TENT5A, TIMM8B, TMBIM4, TMEM123, TMEM126B, TMSB10, TMSB4X, TMX1, TNFAIP8, TNFSF10, TNFSF13B, TPI1, TPM3, TPM4, TPT1, TRANK1, TREX1, TRIM22, TRIM25, TRIM38, TRIM56, TRIM69, TSC22D4, TUBA1B, TUBB, TYMP, UBC, UBE2D3, UBE2F, UBE2L3, UBE2L6, UCP2, UQCRQ, USP18, UTP6, VAMP5, WARS1, WDR83OS, XAF1, XRN1, YWHAB, YWHAE, YWHAQ, ZBP1, ZNF267, ZNFX1

Column: ppat.1008408.s005.xlsx-B_cells-hgnc_names
Genes (384): ACTB, ACTG1, ADAM28, ADAR, ADRM1, AHSA1, ALDOA, APOBEC3C, APOBEC3G, APOL3, APOL6, ARHGAP30, ARID5A, ARID5B, ARPC2, ARPC5, ARPC5L, ATOX1, ATP5F1C, ATP5MC2, B2M, BAK1, BAZ1A, BBX, BCL2L14, BOLA3, BPGM, BST2, BUD23, C11orf58, CACNA1A, CALM2, CAPZA1, CARD16, CASP1, CASP4, CAST, CD164, CD37, CD38, CD48, CD52, CD53, CD79B, CDK2AP2, CFL1, CFLAR, CHI3L2, CHMP5, CHST12, CKS1B, CLEC2B, CLEC2D, CLIC1, CMPK2, CNDP2, CNP, COA6, COPE, CORO1A, COX17, COX4I1, COX5A, CXCL10, CXCL11, CXCL9, DAD1, DBNL, DCK, DDX60, DDX60L, DEK, DHX58, DLAT, DNAJA1, DNAJC15, DNPEP, DRAP1, DTX3L, DYNLT1, EAF2, EEF2, EHD4, EIF1AY, EIF2AK2, EIF2S2, EIF3L, EIF4B, EIF6, ELF1, ELMO1, ENO1, EPSTI1, ERG28, ERH, ETV7, EVL, EXOSC9, FAS, FBXO6, FCHSD2, FGD2, FUBP1, GAPDH, GBP1, GBP2, GBP4, GBP7, GLRX, GNG5, GNG5B, GPBP1, GPX4, GSTK1, GSTO1, GZMB, H3-3A, H3-3B, HAPLN3, HCLS1, HELZ2, HERC5, HERC6, HINT2, HLA-A, HLA-B, HLA-C, HLA-E, HNRNPA3, HNRNPDL, HNRNPF, HSH2D, HSP90AB1, HSPA8, HSPE1, IFI16, IFI27, IFI35, IFI44, IFI44L, IFI6, IFIH1, IFIT1, IFIT2, IFIT3, IFIT5, IFITM1, IFITM2, IFITM3, IFNG, IGFBP4, IL15RA, INPP1, IRF1, IRF2, IRF7, IRF8, ISG15, ISG20, JTB, KARS1, KAT2A, KIAA0040, KPNB1, LAP3, LAT2, LDHA, LGALS9, LMO4, LPIN2, LY6E, MIER1, MIF, MNDA, MOB1A, MRPL10, MRPL14, MRPL32, MRPL44, MT-CYB, MT2A, MTHFD2, MVP, MX1, MX2, MYCBP2, MYD88, MYL12A, NAGK, NAPA, NBN, NDUFA9, NDUFB2, NDUFB4, NEXN, NMI, NT5C3A, NUB1, NUCB1, OAS1, OAS2, OAS3, OASL, OFD1, PARP14, PARP9, PDIA6, PFDN5, PFKP, PGAM1, PGAP1, PGK1, PHF11, PHPT1, PKM, PLAAT4, PLAC8, PLSCR1, PMAIP1, PML, PNPT1, POMP, PPM1K, PPP2R2A, PRR13, PSMA2, PSMA3, PSMA4, PSMA5, PSMA7, PSMB10, PSMB2, PSMB3, PSMB8, PSMB9, PSMD13, PSME1, PSME2, PSMF1, PTGES3, PTPRCAP, RAB29, RAB31, RAB8A, RABGAP1L, RAC2, RACK1, RBCK1, RBM3, RBM7, RBX1, RIGI, RNF19A, RNF213, RPL10, RPL11, RPL13A, RPL14, RPL15, RPL17, RPL18, RPL21, RPL22, RPL23, RPL27, RPL28, RPL3, RPL30, RPL32, RPL34, RPL35A, RPL4, RPL5, RPL6, RPL7, RPL9, RPS10, RPS13, RPS14, RPS15A, RPS16, RPS18, RPS20, RPS21, RPS23, RPS27, RPS27A, RPS28, RPS3, RPS3A, RPS4X, RPS4Y1, RPS5, RPS6, RPS7, RPS8, RSAD2, RTCB, RTP4, RUNX3, S100A11, SAMD4A, SAMD9, SAMD9L, SAMHD1, SARAF, SAT1, SEC61G, SELL, SEMA4D, SERPINB1, SFT2D2, SHFL, SLC38A5, SLFN12, SLFN5, SLIRP, SNRPG, SNU13, SNX2, SOBP, SP100, SP110, SP140, SQOR, SRGN, SRI, SRSF7, ST13, STAG2, STAP1, STAT1, STAT2, SUB1, SZRD1, TANK, TAP1, TCF4, TENT5A, TIMM8B, TMBIM4, TMEM123, TMEM126B, TMSB10, TMSB4X, TMX1, TNFAIP8, TNFSF10, TNFSF13B, TPI1, TPM3, TPM4, TPT1, TRANK1, TREX1, TRIM22, TRIM25, TRIM38, TRIM56, TRIM69, TSC22D4, TUBA1B, TUBB, TYMP, UBC, UBE2D3, UBE2F, UBE2L3, UBE2L6, UCP2, UQCRQ, USP18, UTP6, VAMP5, WARS1, WDR83OS, XAF1, XRN1, YWHAB, YWHAE, YWHAQ, ZBP1, ZNF267, ZNFX1

Column: ppat.1008408.s005.xlsx-CD4_T-Ensembl_ID
Genes (1365): AAK1, ABT1, ACAP1, ACO1, ACOT9, ACP2, ACP5, ACSL4, ACSL5, ACTA2, ACTG1, ACTR3, ADAM19, ADAR, ADGRE5, ADPGK, ADPRS, ADRM1, ADTRP, AFF1, AHI1, AHNAK, AIDA, AIM2, AK2, AK4, AKAP9, AKTIP, ALDOA, ALDOC, ALOX5AP, ALPK1, ANK3, ANKFY1, ANKIB1, ANKRD12, ANKRD36, ANKRD36C, ANKRD54, ANXA1, ANXA2R, ANXA6, APBB1IP, APH1A, APOBEC3C, APOBEC3F, APOBEC3G, APOL1, APOL2, APOL3, APOL6, APOLD1, AQP3, ARAP2, ARF1, ARF5, ARHGAP15, ARHGAP18, ARHGAP25, ARHGAP5, ARHGDIB, ARHGEF1, ARHGEF2, ARHGEF3, ARID4B, ARID5A, ARID5B, ARK2N, ARL6IP4, ARL6IP5, ARL6IP6, ARLN, ARPC2, ARPC3, ARPC4, ARRB2, ARRDC2, ARRDC3, ARSG, ART3, ASAH1, ASCC2, ASCC3, ATF3, ATF4, ATF6, ATF7IP2, ATM, ATOX1, ATP5F1A, ATP5MG, ATP5MK, ATP5PO, ATP6AP2, ATP6V0B, ATP6V0E1, ATP6V0E2, ATP6V1B2, ATP6V1E1, ATP6V1H, AZI2, B2M, B4GALT4, B9D2, BACC1, BAG1, BAK1, BANF1, BATF, BATF3, BAZ1A, BBX, BCAP31, BCL11B, BCL2L14, BEX3, BHLHE40, BIN2, BLVRA, BNIP3, BNIP3L, BRCA2, BRD2, BST2, BTF3, BTG1, BTG2, BTG3, BTN3A1, BTN3A2, BTN3A3, BUB1, C11orf58, C12orf57, C14orf132, C16orf54, C19orf12, C1GALT1, C1GALT1C1, C1orf162, C1orf56, C21orf91, C3AR1, C3orf38, C4orf33, C6orf62, CALCOCO1, CALCOCO2, CALD1, CALM3, CALR, CAPZA1, CAPZA2, CARD16, CASP1, CASP10, CASP4, CASP7, CASP8, CAST, CBR1, CBX7, CCM2, CCND3, CCNI, CCNL1, CCR7, CCT2, CCT3, CCZ1, CCZ1B, CD164, CD2, CD247, CD27, CD274, CD2AP, CD37, CD38, CD3G, CD44, CD47, CD48, CD52, CD53, CD55, CD68, CD69, CD74, CD96, CD99, CDC25B, CDC26, CDC42SE2, CDC73, CDK2AP2, CDKN1B, CEACAM1, CEMIP2, CENPK, CEP15, CFAP36, CFH, CFL1, CFLAR, CGAS, CGGBP1, CHCHD2, CHI3L2, CHML, CHMP2A, CHMP2B, CHMP5, CHORDC1, CHRNA6, CHRNB1, CHST12, CHURC1, CIAO2B, CIMAP1B, CIRSR, CISD2, CISH, CLDND1, CLEC2B, CLEC2D, CLIC1, CLIP1, CLMB, CMC2, CMPK2, CMTR1, CNDP2, CNN2, CNP, COA4, COA6, COMMD6, COPE, CORO1A, CORO1B, COX17, COX4I1, COX5B, COX6A1, COX7A2, COX7B, CPNE1, CREBRF, CREM, CRIP1, CRYBB2, CRYBG1, CSDE1, CSF1, CSGALNACT1, CSNK1A1, CTBS, CTDSP1, CTSS, CUTA, CXCL10, CXCL11, CXCL3, CXCL8, CXCL9, CYB5R4, CYBC1, CYCS, CYLD, CYP2J2, CYREN, CYTH4, CYTIP, DAPP1, DCK, DDX21, DDX46, DDX60, DDX60L, DECR1, DEGS1, DENND1B, DENND5A, DERL1, DERL2, DESI1, DGCR6L, DGLUCY, DGUOK, DHX15, DHX36, DHX58, DLG3, DNAJA1, DNAJA2, DNAJB1, DNAJB14, DNAJB6, DNAJC15, DNMT1, DNPEP, DPEP2, DPH5, DPM2, DPP4, DRAP1, DRC2, DTNBP1, DTX3L, DUSP5, DYNLRB1, DYNLT1, DYNLT3, EAPP, ECE1, EDARADD, EEF1A1, EEF1B2, EEF1D, EEF1G, EEF2, EEIG1, EHD4, EIF1, EIF1AY, EIF2AK2, EIF2S2, EIF2S3, EIF3A, EIF3D, EIF3E, EIF3F, EIF3H, EIF3K, EIF3L, EIF3M, EIF4A1, EIF4B, EIF4E3, EIF5, EIF5A, ELF1, ELK4, ELMO1, ELMO2, ELOC, ELOVL5, EMC2, EMC6, EMC7, EMP3, ENDOD1, ENO1, ENSA, ENY2, EPHX2, EPSTI1, ERAP2, ERG28, ERGIC2, ERH, ESR2, ESYT1, ETFA, ETHE1, ETV6, ETV7, EVI2B, EVL, EWSR1, EXOC2, EXOSC9, FAM111A, FAM162A, FAM184B, FANCA, FAR2, FARSA, FAS, FASLG, FASTKD2, FAU, FBL, FBXO44, FBXO6, FBXO7, FCHSD2, FCMR, FGFR1OP2, FICD, FKBP11, FKBP3, FKBP8, FLOT1, FMNL1, FRMD3, FRMD4B, FTH1, FTL, FUBP1, FXYD2, FXYD5, FYTTD1, GABARAP, GADD45B, GALM, GAPDH, GART, GBP1, GBP2, GBP3, GBP4, GBP5, GBP7, GCA, GCC2, GCH1, GCNT2, GCSAM, GGA1, GHRL, GIMAP1, GIMAP2, GIMAP4, GIMAP5, GIMAP6, GIMAP7, GIMAP8, GLIPR2, GLRX, GNG5, GNG5B, GNLY, GOLT1B, GORASP1, GPA33, GPATCH11, GPBP1, GPM6B, GPR155, GPR171, GPR180, GPSM3, GPX1, GPX4, GRAMD1C, GRIPAP1, GRN, GRPEL1, GSDMD, GSTK1, GTF2B, GTF3A, GTPBP1, GUK1, GXYLT1, GYPC, GZMB, H2AZ1, H3-3A, H3-3B, H4C3, HADHA, HAPLN3, HAT1, HAUS3, HBP1, HCFC1, HCST, HDAC4, HELB, HELZ2, HERC5, HERC6, HERPUD1, HERPUD2, HEXD, HIF1A, HINT1, HK1, HLA-A, HLA-B, HLA-C, HLA-DPA1, HLA-E, HLA-F, HM13, HMGB1, HNRNPA1, HNRNPC, HNRNPF, HNRNPH1, HNRNPK, HNRNPLL, HOPX, HPCAL4, HPSE, HSBP1, HSD17B11, HSH2D, HSP90AA1, HSP90B1, HSPA5, HSPA8, ICAM1, ICAM2, ICOS, ID3, IDH2, IDH3A, IDI1, IDO1, IFI16, IFI27, IFI30, IFI35, IFI44, IFI44L, IFI6, IFIH1, IFIT1, IFIT2, IFIT3, IFIT5, IFITM1, IFITM2, IFITM3, IFNG, IFT25, IFT38, IGLL5, IGSF9B, IKZF4, IL12RB2, IL15, IL15RA, IL16, IL1RN, IL23A, IL2RA, IL2RG, IL32, IL4R, IL7R, IMPDH2, INPP1, INTS12, IPCEF1, IRAK4, IRF1, IRF2, IRF3, IRF4, IRF7, IRF8, IRF9, ISCU, ISG15, ISG20, ITGB2, ITK, ITM2B, JAK2, JAML, JMJD1C, KARS1, KDSR, KIAA0040, KIFAP3, KLF10, KLF2, KLF3, KLF6, KLHL24, KLHL5, KLRB1, KLRG1, KPNA5, KPNB1, KRR1, KRTCAP2, L3MBTL3, LAG3, LAMP3, LAMTOR5, LAP3, LAPTM5, LAT, LAX1, LCK, LCP1, LDHA, LDHB, LDLRAP1, LEPROTL1, LGALS3BP, LGALS8, LGALS9, LGMN, LIMD2, LINS1, LLPH, LMAN1, LMO4, LMO7, LNPEP, LPIN2, LPP, LRBA, LRP10, LRRC59, LRRFIP1, LRRN3, LSM2, LSM3, LSM8, LSP1, LTA, LTAP1, LUC7L3, LY6E, LY96, LYAR, LYRM1, LYSMD2, LYST, MAD1L1, MAD2L2, MAGT1, MAIP1, MANF, MAP3K8, MAP4, MAPK1IP1L, MAPRE1, MASTL, MAT2B, MB21D2, MBD5, MBIP, MBOAT1, MCOLN2, MDK, MEAF6, MED10, MEF2A, METTL15, METTL4, MFNG, MFSD11, MIA3, MICA, MICB, MIER1, MIF, MITD1, MKRN1, MLF2, MLKL, MMADHC, MOB1A, MOB3C, MORC3, MORF4L1, MOV10, MR1, MRFAP1, MRPL10, MRPL13, MRPL14, MRPL17, MRPL27, MRPL34, MRPL44, MRPL50, MRPL54, MRPS18B, MRPS18C, MRPS33, MSL3, MSMO1, MSN, MSRB1, MT1X, MT2A, MTCL3, MTERF4, MTHFD2, MVP, MX1, MX2, MYADM, MYCBP2, MYD88, MYDGF, MYL12A, MYL12B, MYO1F, MZT1, N4BP1, N4BP2L1, N4BP2L2, NAA25, NABP1, NACA, NAGK, NAMPT, NAP1L1, NAP1L4, NAPA, NARF, NASP, NBEAL1, NBN, NCOA3, NCOA7, NDUFA1, NDUFA12, NDUFA9, NDUFB2, NDUFB4, NDUFB8, NDUFB9, NDUFC2, NDUFV2, NEXN, NF1, NINJ1, NLRC5, NLRP1, NME2, NMI, NOD1, NOL7, NOP10, NOSIP, NPC2, NPM1, NR3C1, NRBF2, NRBP1, NRDC, NSA2, NSD3, NSMCE1, NSRP1, NT5C3A, NTPCR, NUB1, NUCB1, NUDCD1, NXT2, OAS1, OAS2, OAS3, OASL, ODF2L, OFD1, OGFR, OPTN, ORMDL2, ORMDL3, OST4, OTUD4, OXNAD1, P2RY8, P4HA1, PABIR3, PABPC1, PABPC4, PARP1, PARP10, PARP11, PARP12, PARP14, PARP4, PARP8, PARP9, PARVG, PASK, PBXIP1, PCBP1, PCED1B, PCGF5, PCSK7, PCYT1A, PDCD4, PDE4B, PDE7A, PDIA3, PDIA6, PDK3, PEF1, PEX3, PFDN5, PFKP, PGAM1, PGAP1, PGK1, PGS1, PHF11, PHF23, PHPT1, PI4K2B, PIK3IP1, PIK3R1, PIM2, PIP4K2A, PITPNB, PKM, PLAAT2, PLAAT4, PLAC8, PLEKHA1, PLK3, PLSCR1, PMAIP1, PMF1, PML, PNPT1, POC1B, POLE4, POLR2B, POLR2H, POLR2K, POMP, POU2F2, PPDPF, PPIB, PPM1K, PPP1CC, PPP2R2A, PPP2R3C, PPP3CA, PRDM1, PRDX4, PRF1, PRKAG2, PRKD2, PRPF38B, PRPF40A, PRPS2, PRR13, PRR5, PRRC2C, PRRG2, PRRT2, PSMA1, PSMA2, PSMA3, PSMA4, PSMA5, PSMA6, PSMA7, PSMB1, PSMB10, PSMB2, PSMB8, PSMB9, PSMC1, PSMD7, PSME1, PSME2, PSMF1, PSMG2, PTDSS1, PTGER4, PTGES3, PTK2B, PTMA, PTMS, PTPN1, PTPN2, PTPN6, PTPN7, PTPRCAP, PTTG1, PYHIN1, QKI, RAB11A, RAB27A, RAB29, RAB3GAP1, RAB5C, RAB8A, RABGAP1L, RABGGTA, RAC2, RACK1, RAD9A, RALA, RALB, RAMAC, RAN, RANGAP1, RAP1B, RAPGEF6, RARA, RASGEF1B, RASGRP2, RASGRP3, RASSF2, RBBP6, RBCK1, RBL2, RBM11, RBM22, RBM43, RBM7, RBPJ, RBX1, RDH14, REEP5, RER1, RFC1, RGL4, RGS1, RGS10, RGS14, RHBDF2, RHEB, RHOA, RIF1, RIGI, RIPK1, RIPK2, RIPOR3, RNASEH1, RNF114, RNF125, RNF168, RNF181, RNF19A, RNF213, RNF24, RNF34, RNF5, RO60, ROMO1, RORA, RPA3, RPF1, RPL10, RPL10A, RPL11, RPL13, RPL13A, RPL14, RPL15, RPL17, RPL18, RPL18A, RPL19, RPL21, RPL22, RPL23, RPL23A, RPL24, RPL26, RPL27, RPL27A, RPL28, RPL29, RPL3, RPL30, RPL31, RPL32, RPL34, RPL35A, RPL36, RPL36A, RPL36AL, RPL37, RPL37A, RPL38, RPL39, RPL4, RPL41, RPL5, RPL6, RPL7, RPL7A, RPL9, RPLP0, RPLP1, RPLP2, RPP38, RPS10, RPS11, RPS12, RPS13, RPS14, RPS15A, RPS16, RPS18, RPS19, RPS2, RPS20, RPS21, RPS23, RPS24, RPS25, RPS26, RPS27, RPS27A, RPS27L, RPS28, RPS3, RPS3A, RPS4X, RPS4Y1, RPS5, RPS6, RPS6KA5, RPS7, RPS8, RPS9, RPSA, RRP7A, RSAD2, RSBN1, RSL1D1, RSL24D1, RTCB, RTP4, RUNX3, RYBP, S100A10, S100A11, S100A4, S100A6, S100A9, S1PR4, SAMD4A, SAMD9, SAMD9L, SAMHD1, SAMSN1, SAR1B, SARAF, SAT1, SCLT1, SCML4, SCYL3, SDF2L1, SDHA, SDHB, SEC11C, SEC24D, SEC61B, SEC61G, SELENOF, SELENOK, SELENOS, SELENOT, SELL, SEM1, SERBP1, SERPINB1, SERPINB9, SESN3, SETX, SF1, SFXN1, SFXN3, SH2D3A, SH3BGRL, SH3BGRL3, SH3BP2, SH3GLB1, SHFL, SHISA5, SKIC3, SKP1, SLA2, SLAMF7, SLC16A3, SLC18B1, SLC25A28, SLC25A3, SLC25A6, SLC35A4, SLC37A1, SLC37A3, SLC38A5, SLC3A2, SLC44A1, SLC50A1, SLC71A1, SLC7A6OS, SLFN12L, SLFN13, SLFN5, SLIRP, SMARCA5, SMCHD1, SMDT1, SMG1, SMG7, SMS, SNAPIN, SNRNP27, SNRNP35, SNRPB, SNRPB2, SNRPD2, SNRPE, SNRPG, SNX17, SNX3, SNX6, SOAT1, SOBP, SOCS1, SON, SORL1, SP100, SP110, SP140, SP140L, SPATA13, SPATS2L, SPCS2, SPCS3, SPPL2A, SPTBN1, SPTLC2, SQOR, SRA1, SRGN, SRP14, SRP19, SRSF5, SRSF7, SSBP1, SSR2, SSR3, SSR4, ST13, STAG2, STAP1, STARD4, STARD7, STAT1, STAT2, STAU1, STING1, STIP1, STK24, STK38, STMN1, STMN3, STN1, STOM, STX11, STX16, STX17, STXBP2, SUB1, SULT1B1, SUMO2, SUMO3, SUN2, SUPT3H, SURF4, SUSD3, SYAP1, SYNE2, SYTL3, SZRD1, TAFA2, TANK, TAP1, TAP2, TAPBP, TAPBPL, TARBP1, TARS1, TASL, TASOR2, TBC1D1, TBC1D10C, TBK1, TC2N, TCAF2, TCEAL8, TCF7, TCIRG1, TCP11L2, TDRD7, TECPR1, TECR, TENT5A, TESK2, TESPA1, TFG, TGM1, THOC2, THOC7, THRAP3, TIA1, TIFA, TIMP1, TINF2, TIPARP, TKT, TLE3, TLE5, TLK1, TLR1, TLR3, TM2D3, TM9SF2, TMBIM6, TMC8, TMCO1, TMED1, TMED2, TMED9, TMEM109, TMEM11, TMEM123, TMEM126B, TMEM140, TMEM170A, TMEM179B, TMEM187, TMEM204, TMEM222, TMEM45B, TMEM50A, TMEM59, TMEM60, TMEM70, TMEM87A, TMEM9B, TMSB10, TMSB4X, TMUB2, TMX1, TNFAIP8, TNFRSF14, TNFRSF4, TNFSF10, TNFSF13B, TNIP1, TNK2, TNRC6B, TOM1L2, TOMM7, TOP1, TOR1AIP1, TOR1AIP2, TOX4, TPD52, TPI1, TPM3, TPM4, TPP2, TPT1, TRAF2, TRAF3IP3, TRAFD1, TRAM1, TRANK1, TRAT1, TREX1, TRIM14, TRIM21, TRIM22, TRIM25, TRIM26, TRIM27, TRIM38, TRIM5, TRIM56, TRIM69, TSC22D3, TSC22D4, TSHZ2, TSN, TSPAN31, TSPAN5, TTC21A, TTC38, TTC39B, TUBA1A, TUBA1B, TUBA4A, TXN, TXNL4B, TYMP, UBA52, UBA7, UBAC2, UBALD2, UBB, UBC, UBE2B, UBE2D3, UBE2F, UBE2L3, UBE2L6, UBE2N, UBE2Z, UBQLN2, UBXN11, UBXN2A, UCP2, UFM1, UGP2, UPF2, UQCRB, UQCRH, USP15, USP18, USP25, UTRN, UXS1, UXT, VAMP1, VAMP2, VAMP5, VAMP8, VCPIP1, VDAC1, VMP1, VPS26C, VPS37B, VSIG1, VTI1B, WARS1, WDFY1, WDR45B, WDR64, WIPF1, XAF1, XIAP, XKR9, XPO6, XRN1, YEATS2, YEATS4, YTHDF2, YWHAB, ZBP1, ZBTB43, ZC3HAV1, ZCCHC2, ZFP36L1, ZFP36L2, ZFYVE26, ZHX1, ZNF107, ZNF136, ZNF24, ZNF267, ZNF281, ZNF428, ZNF44, ZNF563, ZNF620, ZNF689, ZNFX1

Column: ppat.1008408.s005.xlsx-CD4_T-hgnc_names
Genes (1384): AAK1, ABT1, ACAP1, ACO1, ACOT9, ACP2, ACP5, ACSL4, ACSL5, ACTA2, ACTG1, ACTR3, ADAM19, ADAR, ADPGK, ADPRS, ADRM1, ADTRP, AFF1, AHI1, AHNAK, AIDA, AIM2, AK2, AK4, AKAP9, AKTIP, ALDOA, ALDOC, ALOX5AP, ALPK1, ANK3, ANKFY1, ANKIB1, ANKRD12, ANKRD36, ANKRD36C, ANKRD54, ANXA1, ANXA2R, ANXA6, APBB1IP, APH1A, APOBEC3C, APOBEC3F, APOBEC3G, APOL1, APOL2, APOL3, APOL6, APOLD1, AQP3, ARAP2, ARF1, ARF5, ARHGAP11B, ARHGAP15, ARHGAP18, ARHGAP25, ARHGAP5, ARHGDIB, ARHGEF1, ARHGEF2, ARHGEF3, ARID4B, ARID5A, ARID5B, ARK2N, ARL6IP4, ARL6IP5, ARL6IP6, ARLN, ARPC2, ARPC3, ARPC4, ARRB2, ARRDC2, ARRDC3, ARSG, ART3, ASAH1, ASCC2, ASCC3, ATF3, ATF4, ATF6, ATF7IP2, ATM, ATOX1, ATP5F1A, ATP5MG, ATP5MK, ATP5PO, ATP6AP2, ATP6V0B, ATP6V0E1, ATP6V0E2, ATP6V1B2, ATP6V1E1, ATP6V1H, AZI2, B2M, B4GALT4, B9D2, BACC1, BAG1, BAK1, BANF1, BATF, BATF3, BAZ1A, BBX, BCAP31, BCL11B, BCL2L14, BEX3, BHLHE40, BIN2, BLVRA, BNIP3, BNIP3L, BRCA2, BRD2, BST2, BTF3, BTG1, BTG2, BTG3, BTN3A1, BTN3A2, BTN3A3, BUB1, C11orf58, C12orf57, C14orf132, C16orf54, C19orf12, C1GALT1, C1GALT1C1, C1orf162, C1orf56, C21orf91, C3AR1, C3orf38, C4orf33, C6orf62, CALCOCO1, CALCOCO2, CALD1, CALM3, CALR, CAPZA1, CAPZA2, CARD16, CASP1, CASP10, CASP4, CASP7, CASP8, CAST, CBR1, CBX7, CCL4, CCL5, CCM2, CCND3, CCNI, CCNL1, CCR7, CCT2, CCT3, CCZ1, CCZ1B, CD164, CD2, CD247, CD27, CD274, CD2AP, CD37, CD38, CD3G, CD44, CD47, CD48, CD52, CD53, CD55, CD68, CD69, CD74, CD96, CD99, CDC25B, CDC26, CDC42SE2, CDC73, CDK2AP2, CDKN1B, CEACAM1, CEMIP2, CENPK, CEP15, CFAP36, CFH, CFL1, CFLAR, CGAS, CGGBP1, CHCHD2, CHI3L2, CHML, CHMP2A, CHMP2B, CHMP5, CHORDC1, CHRNA6, CHRNB1, CHST12, CHURC1, CIAO2B, CIMAP1B, CIRSR, CISD2, CISH, CLDND1, CLEC2B, CLEC2D, CLIC1, CLIP1, CLMB, CMC2, CMPK2, CMTR1, CNDP2, CNN2, CNP, COA4, COA6, COMMD6, COPE, CORO1A, CORO1B, COX17, COX4I1, COX5B, COX6A1, COX7A2, COX7B, CPNE1, CREBRF, CREM, CRIP1, CRYBB2, CSDE1, CSF1, CSGALNACT1, CSNK1A1, CTBS, CTDSP1, CTSS, CUTA, CXCL10, CXCL11, CXCL3, CXCL8, CXCL9, CYB5R4, CYBC1, CYCS, CYLD, CYP2J2, CYREN, CYTH4, CYTIP, DAPP1, DCK, DCP1A, DDX21, DDX46, DDX60, DDX60L, DECR1, DEGS1, DENND1B, DENND5A, DERL1, DERL2, DESI1, DGCR6L, DGLUCY, DGUOK, DHX15, DHX36, DHX58, DLG3, DNAJA1, DNAJA2, DNAJB1, DNAJB14, DNAJB6, DNAJC15, DNMT1, DNPEP, DPEP2, DPH5, DPM2, DPP4, DRAP1, DRC2, DTNBP1, DTX3L, DUSP5, DYNLRB1, DYNLT1, DYNLT3, EAPP, ECE1, EDARADD, EEF1A1, EEF1B2, EEF1D, EEF1G, EEF2, EEIG1, EHD4, EIF1, EIF1AY, EIF2AK2, EIF2S2, EIF2S3, EIF3A, EIF3D, EIF3E, EIF3F, EIF3H, EIF3K, EIF3L, EIF3M, EIF4A1, EIF4B, EIF4E3, EIF5, EIF5A, ELF1, ELK4, ELMO1, ELMO2, ELOC, ELOVL5, EMC2, EMC6, EMC7, EMP3, ENDOD1, ENO1, ENSA, ENY2, EPHX2, EPSTI1, ERAP2, ERG28, ERGIC2, ERH, ESR2, ESYT1, ETFA, ETHE1, ETV6, ETV7, EVI2B, EVL, EWSR1, EXOC2, EXOSC9, FAM111A, FAM162A, FAM184B, FANCA, FAR2, FARSA, FAS, FASLG, FASTKD2, FAU, FBL, FBXO44, FBXO6, FBXO7, FCHSD2, FCMR, FGFR1OP2, FICD, FKBP11, FKBP3, FKBP8, FLOT1, FMNL1, FRMD3, FRMD4B, FTH1, FTL, FUBP1, FXYD2, FXYD5, FYTTD1, GABARAP, GADD45B, GALM, GAPDH, GART, GBP1, GBP2, GBP3, GBP4, GBP5, GBP7, GCA, GCC2, GCH1, GCNT2, GCSAM, GGA1, GGNBP2, GHRL, GIMAP1, GIMAP2, GIMAP4, GIMAP5, GIMAP6, GIMAP7, GIMAP8, GLIPR2, GLRX, GNG5, GNG5B, GNLY, GOLT1B, GORASP1, GPA33, GPATCH11, GPBP1, GPM6B, GPR155, GPR171, GPR180, GPSM3, GPX1, GPX4, GRAMD1C, GRIPAP1, GRN, GRPEL1, GSDMD, GSTK1, GTF2B, GTF3A, GTPBP1, GUK1, GXYLT1, GYPC, GZMB, H2AC18, H2AZ1, H3-3A, H3-3B, H4C3, HADHA, HAPLN3, HAT1, HAUS3, HBP1, HCFC1, HCST, HDAC4, HELB, HELZ2, HERC5, HERC6, HERPUD1, HERPUD2, HEXD, HIF1A, HINT1, HK1, HLA-A, HLA-B, HLA-C, HLA-DPA1, HLA-E, HLA-F, HM13, HMGB1, HNRNPA1, HNRNPC, HNRNPF, HNRNPH1, HNRNPK, HNRNPLL, HOPX, HPCAL4, HPSE, HSBP1, HSD17B11, HSH2D, HSP90AA1, HSP90B1, HSPA5, HSPA8, ICAM1, ICAM2, ICOS, ID3, IDH2, IDH3A, IDI1, IDO1, IFI16, IFI27, IFI30, IFI35, IFI44, IFI44L, IFI6, IFIH1, IFIT1, IFIT2, IFIT3, IFIT5, IFITM1, IFITM2, IFITM3, IFNG, IFT25, IFT38, IGLL5, IGSF9B, IKZF4, IL12RB2, IL15, IL15RA, IL16, IL1RN, IL23A, IL2RA, IL2RG, IL32, IL4R, IL7R, IMPDH2, INPP1, INTS12, IPCEF1, IRAK4, IRF1, IRF2, IRF3, IRF4, IRF7, IRF8, IRF9, ISCU, ISG15, ISG20, ITGB2, ITK, ITM2B, JAK2, JAML, JMJD1C, KARS1, KDSR, KIAA0040, KIFAP3, KLF10, KLF2, KLF3, KLF6, KLHL24, KLHL5, KLRB1, KLRG1, KPNA5, KPNB1, KRR1, KRTCAP2, L3MBTL3, LAG3, LAMP3, LAMTOR5, LAP3, LAPTM5, LAT, LAX1, LCK, LCP1, LDHA, LDHB, LDLRAP1, LEPROTL1, LGALS3BP, LGALS8, LGALS9, LGMN, LIMD2, LINS1, LLPH, LMAN1, LMO4, LMO7, LNPEP, LPIN2, LPP, LRBA, LRP10, LRRC59, LRRFIP1, LRRN3, LSM2, LSM3, LSP1, LTA, LTAP1, LUC7L3, LY6E, LY96, LYAR, LYRM1, LYSMD2, LYST, MAD1L1, MAD2L2, MAGT1, MANF, MAP3K8, MAP4, MAPK1IP1L, MAPRE1, MASTL, MAT2B, MB21D2, MBD5, MBIP, MBOAT1, MCOLN2, MDK, MEAF6, MED10, MEF2A, METTL15, METTL4, MFNG, MFSD11, MIA3, MICA, MICB, MIER1, MIF, MITD1, MKRN1, MLF2, MLKL, MLLT6, MMADHC, MOB1A, MOB3C, MORC3, MORF4L1, MOV10, MR1, MRFAP1, MRPL10, MRPL13, MRPL14, MRPL17, MRPL27, MRPL34, MRPL44, MRPL50, MRPL54, MRPS18B, MRPS18C, MRPS33, MSL3, MSMO1, MSN, MSRB1, MT-ATP6, MT-CO2, MT-CO3, MT-CYB, MT-ND1, MT-ND2, MT-ND3, MT-ND4, MT-ND5, MT1X, MT2A, MTCL3, MTERF4, MTHFD2, MVP, MX1, MX2, MYADM, MYCBP2, MYD88, MYDGF, MYL12A, MYL12B, MYO1F, MZT1, N4BP1, N4BP2L1, N4BP2L2, NAA25, NAA38, NABP1, NACA, NAGK, NAMPT, NAP1L1, NAP1L4, NAPA, NARF, NASP, NBEAL1, NBN, NCOA3, NCOA7, NDUFA1, NDUFA12, NDUFA9, NDUFB2, NDUFB4, NDUFB8, NDUFB9, NDUFC2, NDUFV2, NEXN, NF1, NINJ1, NLRC5, NLRP1, NME1-NME2, NMI, NOD1, NOL7, NOP10, NOSIP, NPC2, NPM1, NR3C1, NRBF2, NRBP1, NRDC, NSA2, NSD3, NSMCE1, NSRP1, NT5C3A, NTPCR, NUB1, NUCB1, NUDCD1, NXT2, OAS1, OAS2, OAS3, OASL, ODF2L, OFD1, OGFR, OPTN, ORMDL2, ORMDL3, OST4, OTUD4, OXNAD1, P2RY8, P4HA1, PABIR3, PABPC1, PABPC4, PALM2AKAP2, PARP1, PARP10, PARP11, PARP12, PARP14, PARP4, PARP8, PARP9, PARVG, PASK, PBXIP1, PCBP1, PCED1B, PCGF5, PCSK7, PCYT1A, PDCD4, PDE4B, PDE7A, PDIA3, PDIA6, PDK3, PEF1, PEX3, PFDN5, PFKP, PGAM1, PGAP1, PGK1, PGS1, PHF11, PHF23, PHPT1, PI4K2B, PIK3IP1, PIK3R1, PIM2, PIP4K2A, PITPNB, PKM, PLAAT2, PLAAT4, PLAC8, PLEKHA1, PLK3, PLSCR1, PMAIP1, PMF1, PML, PNPT1, POC1B, POLE4, POLR2B, POLR2H, POLR2K, POMP, POU2F2, PPDPF, PPIB, PPM1K, PPP1CC, PPP2R2A, PPP2R3C, PPP3CA, PRDM1, PRDX4, PRF1, PRKAG2, PRKD2, PRPF38B, PRPF40A, PRPS2, PRR13, PRR5, PRRC2C, PRRG2, PRRT2, PSMA1, PSMA2, PSMA3, PSMA4, PSMA5, PSMA6, PSMA7, PSMB1, PSMB10, PSMB2, PSMB3, PSMB8, PSMB9, PSMC1, PSMD7, PSME1, PSME2, PSMF1, PSMG2, PTDSS1, PTGER4, PTGES3, PTK2B, PTMA, PTMS, PTPN1, PTPN2, PTPN6, PTPN7, PTPRCAP, PTTG1, PYHIN1, QKI, RAB11A, RAB27A, RAB29, RAB3GAP1, RAB5C, RAB8A, RABGAP1L, RABGGTA, RAC2, RACK1, RAD9A, RALA, RALB, RAMAC, RAN, RANGAP1, RAP1B, RAPGEF6, RARA, RASGEF1B, RASGRP2, RASGRP3, RASSF2, RBBP6, RBCK1, RBL2, RBM11, RBM22, RBM43, RBM7, RBM8A, RBPJ, RBX1, RDH14, REEP5, RER1, RFC1, RGL4, RGS1, RGS10, RGS14, RHBDF2, RHEB, RHOA, RIF1, RIGI, RIPK1, RIPK2, RIPOR3, RNASEH1, RNF114, RNF125, RNF168, RNF181, RNF19A, RNF213, RNF24, RNF34, RNF5, RO60, ROMO1, RORA, RPA3, RPF1, RPL10, RPL10A, RPL11, RPL13, RPL13A, RPL14, RPL15, RPL17, RPL18, RPL18A, RPL19, RPL21, RPL22, RPL23, RPL23A, RPL24, RPL26, RPL27, RPL27A, RPL28, RPL29, RPL3, RPL30, RPL31, RPL32, RPL34, RPL35A, RPL36, RPL36A, RPL36AL, RPL37, RPL37A, RPL38, RPL39, RPL4, RPL41, RPL5, RPL6, RPL7, RPL7A, RPL9, RPLP0, RPLP1, RPLP2, RPP38, RPS10, RPS11, RPS12, RPS13, RPS14, RPS15A, RPS16, RPS17, RPS18, RPS19, RPS2, RPS20, RPS21, RPS23, RPS24, RPS25, RPS26, RPS27, RPS27A, RPS27L, RPS28, RPS3, RPS3A, RPS4X, RPS4Y1, RPS5, RPS6, RPS6KA5, RPS7, RPS8, RPS9, RPSA, RPSA2, RRP7A, RSAD2, RSBN1, RSL1D1, RSL24D1, RTCB, RTP4, RUNX3, RYBP, S100A10, S100A11, S100A4, S100A6, S100A9, S1PR2, S1PR4, SAMD4A, SAMD9, SAMD9L, SAMHD1, SAMSN1, SAR1B, SARAF, SAT1, SCLT1, SCML4, SCYL3, SDF2L1, SDHA, SDHB, SEC11C, SEC24D, SEC61B, SEC61G, SELENOK, SELENOS, SELENOT, SELL, SERBP1, SERPINB1, SERPINB9, SESN3, SETX, SF1, SFXN1, SFXN3, SH2D3A, SH3BGRL, SH3BGRL3, SH3BP2, SH3GLB1, SHFL, SHISA5, SKIC3, SKP1, SLA2, SLAMF7, SLC16A3, SLC18B1, SLC25A28, SLC25A3, SLC25A6, SLC35A4, SLC37A1, SLC37A3, SLC38A5, SLC3A2, SLC44A1, SLC50A1, SLC71A1, SLC7A6OS, SLFN12L, SLFN13, SLFN5, SLIRP, SMARCA5, SMCHD1, SMDT1, SMG1, SMG7, SMS, SNAPIN, SNRNP27, SNRNP35, SNRPB, SNRPB2, SNRPD2, SNRPE, SNRPG, SNX17, SNX3, SNX6, SOAT1, SOBP, SOCS1, SON, SORL1, SP100, SP110, SP140, SP140L, SPATA13, SPATS2L, SPCS2, SPCS3, SPPL2A, SPTBN1, SPTLC2, SQOR, SRA1, SRGN, SRP14, SRP19, SRSF5, SRSF7, SSBP1, SSR2, SSR3, SSR4, SSTR3, ST13, STAG2, STAP1, STARD4, STARD7, STAT1, STAT2, STAU1, STING1, STIP1, STK24, STK38, STMN1, STMN3, STN1, STOM, STX11, STX16, STX17, STXBP2, SUB1, SULT1B1, SUMO2, SUMO3, SUN2, SUPT3H, SURF4, SUSD3, SYAP1, SYNE2, SYNRG, SYTL3, SZRD1, TAFA2, TANK, TAP1, TAP2, TAPBP, TAPBPL, TARBP1, TARS1, TASL, TASOR2, TBC1D1, TBC1D10C, TBK1, TC2N, TCAF2, TCEAL8, TCF7, TCIRG1, TCP11L2, TDRD7, TECPR1, TECR, TENT5A, TESK2, TESPA1, TFG, TGM1, THOC2, THOC7, THRAP3, TIA1, TIFA, TIMP1, TINF2, TIPARP, TKT, TLE3, TLE5, TLK1, TLR1, TLR3, TM2D3, TM9SF2, TMBIM6, TMC8, TMCO1, TMED1, TMED2, TMED9, TMEM109, TMEM11, TMEM123, TMEM126B, TMEM140, TMEM170A, TMEM179B, TMEM187, TMEM204, TMEM222, TMEM45B, TMEM50A, TMEM59, TMEM60, TMEM70, TMEM87A, TMEM9B, TMSB10, TMSB4X, TMUB2, TMX1, TNFAIP8, TNFRSF14, TNFRSF4, TNFSF10, TNFSF13B, TNIP1, TNK2, TNRC6B, TOM1L2, TOMM7, TOP1, TOR1AIP1, TOR1AIP2, TOX4, TPD52, TPI1, TPM3, TPM4, TPP2, TPT1, TRAF2, TRAF3IP3, TRAFD1, TRAM1, TRANK1, TRAT1, TREX1, TRIM14, TRIM21, TRIM22, TRIM25, TRIM26, TRIM27, TRIM38, TRIM5, TRIM56, TRIM69, TSC22D3, TSC22D4, TSHZ2, TSN, TSPAN31, TSPAN5, TTC21A, TTC38, TTC39B, TUBA1A, TUBA1B, TUBA4A, TXN, TXNL4B, TYMP, UBA52, UBA7, UBAC2, UBALD2, UBB, UBC, UBE2B, UBE2D3, UBE2F, UBE2L3, UBE2L6, UBE2N, UBE2Z, UBQLN2, UBXN11, UBXN2A, UCP2, UFM1, UGP2, UPF2, UQCRB, UQCRH, USP15, USP18, USP25, UTRN, UXS1, UXT, VAMP1, VAMP2, VAMP5, VAMP8, VCPIP1, VDAC1, VMP1, VPS26C, VPS37B, VSIG1, VTI1B, WARS1, WDFY1, WDR45B, WDR64, WIPF1, XAF1, XIAP, XKR9, XPO6, XRN1, YEATS2, YEATS4, YTHDF2, YWHAB, ZBP1, ZBTB43, ZC3HAV1, ZCCHC2, ZFP36L1, ZFP36L2, ZFYVE26, ZHX1, ZNF107, ZNF136, ZNF24, ZNF267, ZNF281, ZNF428, ZNF44, ZNF563, ZNF620, ZNF689, ZNFX1
